Paper: PMC8481490
Gene lists read by software from the paper's tables and supplementary files (Rummagene). Names were converted to human gene symbols, whatever the organism studied; row order is not kept.

Column: 41598_2021_98806_MOESM2_ESM.xlsx-Suppl_Table_4-Supplementary_Table_4_61_upregulated_genes_that_were_identified_specific_to_liver_fibrosis_independent_of_etiology; 41598_2021_98806_MOESM2_ESM.xlsx-Suppl_Table_4-Unnamed_1
Caption: Furthermore, CREB3L**1**  Supplementary Information 2
Genes (61): AEBP1 ANK2 ANXA1 AP5S1 CD44 CKAP4 COL12A1 COL1A1 COL4A1 COL4A2 COL8A1 CTSK CYP1B1 DAB2 DOCK11 DPYSL3 EGLN3 FLRT2 GLIPR1 GM2A GOLM1 GPNMB GPX8 HAS2 IKBIP JAM2 KDELR3 LARP6 LOX LSP1 LTBP2 LXN MCUB MIS18BP1 MMP14 MTPN ODF2L PDIA3 PLPP5 PLXDC2 PMP22 PRCP PRRX1 PTGFRN PTK7 PTRH2 RAB31 SCN7A SERPINE2 SH3BGRL3 SKA2 SRGAP1 SSR3 SULF2 SVEP1 TIMP1 VCAN VGLL3 WDR41 WWP1 YWHAG

Column: 41598_2021_98806_MOESM2_ESM.xlsx-Suppl_Table_5-Supplementary_Table_5_13_downregulated_genes_that_were_identified_specific_to_liver_fibrosis_independent_of_etiology
Caption: Furthermore, CREB3L**1**  Supplementary Information 2
Genes (12): CIRBP CLU EPAS1 HEY2 KLHDC8B NDRG2 OAZ2 RASL11A SARAF SYF2 TAF7 TLE1

Column: 41598_2021_98806_MOESM2_ESM.xlsx-Suppl_Table_5-Unnamed_1
Caption: Furthermore, CREB3L**1**  Supplementary Information 2
Genes (13): CIRBP CLU EPAS1 HEY2 KLHDC8B KLHL23 NDRG2 OAZ2 RASL11A SARAF SYF2 TAF7 TLE1
